Paper: PMC11504059
Gene lists read by software from the paper's tables and supplementary files (Rummagene). Names were converted to human gene symbols, whatever the organism studied; row order is not kept.

Column: biology-13-00774.nxml-Table_2-ERS-Related_DEGs
Genes (28): ATF3, CEBPB, CHAC1, CTH, CXCL8, DDIT3, DERL3, DNAJB9, DNAJC3, EDEM1, ERN1, FGF21, FICD, HERPUD1, HSPA1A, HSPA5, HYOU1, MANF, NUPR1, PDIA4, PPP1R15A, SDF2L1, SELENOK, SESN2, STC2, SYVN1, TRIB3, XBP1
